Source: Rummagene, which extracts columns of genes from supplementary tables. Genes are given as human symbols even where the study used another organism, and not in the table's order.

Genes (6): TP53, AKT1, NQO1, ESR1, EGFR, CASP3
Column: pharmaceuticals-18-00663.nxml-Table_1-Target_Component

Paper: PMC12114748
